Paper: PMC11720985
Source: Rummagene, which extracts columns of genes from supplementary tables. Genes are given as human symbols even where the study used another organism, and not in the table's order.

Column: molecules-30-00022.nxml-Table_1-No_1
Genes (12): RPS24 RPS29 FAU RPS21 RPS26 RPS19 RPS27 RPS23 HTR1E RPS28 RPS25 RPS20
